Paper: PMC12903644 (part 4 of 4)
Gene lists read by software from the paper's tables and supplementary files (Rummagene). Names were converted to human gene symbols, whatever the organism studied; row order is not kept.

Column: 12967_2025_7606_MOESM4_ESM.xlsx-HALLMARK_EPITHELIAL_MESENCHYMAL-SYMBOL
Genes (197): EDIL3, COL11A1, GREM1, SGCB, LAMC1, FAP, FMOD, MFAP5, SPARC, CRLF1, TNC, EMP3, PCOLCE2, SCG2, ID2, SLIT3, PMP22, LGALS1, TGFB1, COL7A1, CXCL12, PTX3, GJA1, DCN, COMP, ITGB1, CTHRC1, FN1, VIM, FLNA, COL5A1, PPIB, MATN3, NOTCH2, CD44, CXCL6, COPA, COL5A3, SGCD, RGS4, FBLN2, VCAM1, INHBA, IL32, NTM, GLIPR1, LAMA3, FBLN1, SNTB1, SPOCK1, SFRP4, TPM1, COL6A2, LOXL1, PTHLH, GPX7, SERPINE1, SNAI2, CXCL8, FBN1, LAMA2, FGF2, SGCG, PDLIM4, COL16A1, COLGALT1, ITGA5, RHOB, LOX, SAT1, PCOLCE, DKK1, SDC1, EFEMP2, FSTL1, DST, BASP1, P3H1, COL4A2, CALU, MCM7, COL8A2, NNMT, TIMP1, SDC4, NID2, CCN1, BGN, ITGB3, THBS2, CXCL1, ANPEP, FBN2, IL15, VCAN, VEGFC, COL1A1, PLAUR, IL6, THY1, MYLK, CAP2, IGFBP2, TPM2, SPP1, ITGAV, GAS1, LRRC15, TGFBI, COL6A3, MXRA5, SFRP1, CDH6, MMP14, MGP, WNT5A, COL4A1, ELN, THBS1, FSTL3, NT5E, HTRA1, ENO2, COL3A1, SLC6A8, LOXL2, OXTR, TGM2, COL5A2, CDH11, ABI3BP, TAGLN, CAPG, PFN2, PMEPA1, COL12A1, TFPI2, LAMA1, CDH2, GADD45B, SLIT2, MMP3, PDGFRB, SERPINE2, SERPINH1, CALD1, ITGA2, APLP1, FAS, LUM, MSX1, AREG, LAMC2, QSOX1, POSTN, TNFRSF12A, VEGFA, IGFBP4, COL1A2, FUCA1, MATN2, DPYSL3, PRRX1, GADD45A, ADAM12, ECM2, CCN2, WIPF1, BMP1, PLOD2, FZD8, CADM1, JUN, DAB2, TNFAIP3, ECM1, MMP2, TIMP3, PLOD3, ACTA2, TGFBR3, ITGB5, GEM, BDNF, IGFBP3, FERMT2, FBLN5, MEST, PVR, LRP1, TNFRSF11B, TPM4, GPC1, FOXC2, CD59, MYL9, PLOD1

Column: 12967_2025_7606_MOESM4_ESM.xlsx-HALLMARK_PROTEIN_SECRETION-SYMBOL
Genes (96): AP2S1, VAMP3, CLN5, YIPF6, GALC, ANP32E, STX12, ARFGEF2, COPE, COG2, IGF2R, ARFGEF1, ERGIC3, AP3S1, RAB22A, MAPK1, OCRL, RAB9A, ADAM10, GLA, AP3B1, TSPAN8, PPT1, SH3GL2, DOP1A, SCRN1, GOSR2, DNM1L, ARCN1, CLCN3, ATP6V1H, COPB2, BET1, M6PR, VPS45, ABCA1, ATP1A1, RAB5A, AP1G1, RAB14, RER1, LMAN1, GBF1, ICA1, LAMP2, ARFIP1, SCAMP1, VAMP7, YKT6, CAV2, ATP7A, NAPA, EGFR, SGMS1, SCAMP3, SEC24D, STAM, PAM, RPS6KA3, TMX1, KRT18, TMED10, CD63, ATP6V1B1, TSG101, ARFGAP3, TOM1L1, CLTC, SSPN, COPB1, VAMP4, DST, GOLGA4, CLTA, SEC31A, ARF1, MON2, SNAP23, TPD52, SOD1, SEC22B, AP2M1, NAPG, STX16, KIF1B, GNAS, VPS4B, TMED2, CTSC, BNIP3, USO1, STX7, ZW10, AP2B1, RAB2A, SNX2

Column: 12967_2025_7606_MOESM4_ESM.xlsx-HALLMARK_WNT_BETA_CATENIN_SIGNA-SYMBOL
Genes (42): HEY2, CTNNB1, AXIN2, SKP2, MAML1, HEY1, JAG2, PPARD, PTCH1, CUL1, NOTCH4, NCOR2, PSEN2, CCND2, GNAI1, WNT1, NKD1, AXIN1, HDAC2, NCSTN, FZD1, DKK4, RBPJ, JAG1, LEF1, TCF7, HDAC5, NUMB, HDAC11, WNT5B, FRAT1, ADAM17, DVL2, FZD8, DKK1, CSNK1E, WNT6, DLL1, TP53, NOTCH1, KAT2A, MYC

Column: 12967_2025_7606_MOESM4_ESM.xlsx-HALLMARK_NOTCH_SIGNALING-SYMBOL
Genes (30): MAML2, HES1, CCND1, DLL1, RBX1, LFNG, NOTCH1, WNT5A, NOTCH3, ARRB1, SKP1, FZD1, CUL1, PRKCA, FZD5, SAP30, TCF7L2, APH1A, FBXW11, DTX4, JAG1, DTX2, PPARD, ST3GAL6, FZD7, PSENEN, KAT2A, DTX1, NOTCH2, PSEN2

Column: 12967_2025_7606_MOESM4_ESM.xlsx-HALLMARK_APOPTOSIS-SYMBOL
Genes (158): ERBB2, GPX1, DFFA, CTH, GUCY2D, AVPR1A, DNAJA1, DIABLO, BNIP3L, CASP6, GADD45B, PDCD4, SOD1, PPT1, EREG, GPX3, IGFBP6, CDK2, BGN, HGF, IL6, IL18, GPX4, CASP7, SAT1, LMNA, SATB1, CDKN1B, GSR, BMP2, KRT18, FEZ1, BMF, CD44, TNFRSF12A, ERBB3, PDGFRB, ANKH, HMOX1, PRF1, RNASEL, PAK1, CCND2, BIRC3, ADD1, GNA15, NEDD9, CLU, HMGB2, DAP3, SPTAN1, CD38, CCND1, CASP4, BIK, CASP1, PSEN2, PMAIP1, GSTM1, DNAJC3, TNF, BTG3, CASP2, CYLD, VDAC2, IER3, F2, ATF3, TAP1, RELA, PPP2R5B, RHOT2, GADD45A, FDXR, SQSTM1, BCL10, RETSAT, WEE1, RHOB, F2R, TGFBR3, BCL2L1, MGMT, SC5D, BCAP31, EMP1, PLAT, CD69, DPYD, IL1A, TOP2A, CREBBP, CTNNB1, XIAP, TSPO, FASLG, TIMP3, PLPPR4, APP, ROCK1, CCNA1, SMAD7, ETF1, LUM, PPP3R1, FAS, ENO2, BRCA1, IL1B, PSEN1, NEFH, DNM1L, IGF2R, ISG20, PEA15, BCL2L10, IFITM3, TGFB2, HSPB1, CAV1, TXNIP, CDKN1A, CDC25B, MMP2, GSN, TIMP2, SLC20A1, TNFSF10, LEF1, EBP, MCL1, CASP8, CFLAR, MADD, LGALS3, AIFM3, CASP3, RARA, BCL2L11, JUN, DCN, DAP, TIMP1, PTK2, BAX, BID, IRF1, CASP9, IFNGR1, EGR3, DDIT3, CD14, PLCB2, GCH1, H1-0, BCL2L2, ANXA1, BTG2

Column: 12967_2025_7606_MOESM4_ESM.xlsx-HALLMARK_COAGULATION-SYMBOL
Genes (128): FN1, CPB2, CTSK, HPN, LEFTY2, MMP2, ITIH1, TFPI2, PRSS23, PREP, HRG, ANG, CPQ, MMP9, GDA, SPARC, PLAT, FGA, F11, CAPN5, F3, VWF, C1S, CAPN2, MMP14, F12, RAC1, BMP1, CD9, CRIP2, ITGB3, APOC2, CFH, FBN1, CFD, SERPINB2, DPP4, S100A1, ITGA2, WDR1, PEF1, USP11, C9, TIMP3, HNF4A, RAPGEF3, F10, MBL2, MASP2, ANXA1, COMP, GP1BA, RABIF, GSN, CASP9, LTA4H, A2M, GNG12, PLEK, CTSH, PECAM1, CFI, MST1, PROS1, CTSV, HTRA1, TMPRSS6, FGG, CLU, KLF7, TF, DUSP6, C1R, GP9, CTSB, ARF4, CTSE, ACOX2, LAMP2, KLK8, TIMP1, SIRT2, MMP8, GNB2, FURIN, SERPING1, SERPINC1, C3, F2, PROC, SH2B2, CSRP1, MMP15, MSRB2, CTSO, C2, P2RY1, THBD, CFB, THBS1, SERPINA1, PLG, APOC3, F2RL2, PDGFB, ISCU, SERPINE1, C8B, MMP3, LGMN, HMGCS2, MEP1A, DUSP14, PLAU, APOC1, C8G, F13B, MMP7, F8, LRP1, PROZ, FYN, MAFF, S100A13, ADAM9, MMP10, DCT, MMP11

Column: 12967_2025_7606_MOESM4_ESM.xlsx-HALLMARK_UNFOLDED_PROTEIN_RESPO-SYMBOL
Genes (113): NPM1, LSM1, CXXC1, WFS1, FUS, EDC4, ATP6V0D1, SSR1, HSPA9, DNAJC3, EXOSC2, IFIT1, FKBP14, NABP1, STC2, PAIP1, DDX10, EDEM1, EIF2AK3, NOP14, SERP1, RPS14, TSPYL2, EIF4EBP1, GEMIN4, CEBPB, IGFBP1, EXOSC5, CCL2, CEBPG, NHP2, ASNS, PREB, HYOU1, ZBTB17, XBP1, BANF1, DCP2, ERN1, CNOT6, KDELR3, PSAT1, EEF2, ATF6, KIF5B, SLC1A4, LSM4, SEC11A, EXOSC10, CHAC1, WIPI1, SPCS3, XPOT, ATF4, SLC30A5, MTHFD2, SKIC3, HSPA5, CNOT2, RRP9, NFYB, SLC7A5, CALR, POP4, HERPUD1, EXOSC9, EIF2S1, SPCS1, BAG3, DNAJA4, TUBB2A, MTREX, HSP90B1, KHSRP, PDIA5, DCP1A, YIF1A, YWHAZ, EXOC2, ERO1A, ALDH18A1, SEC31A, GOSR2, TATDN2, EIF4A2, DDIT4, IMP3, DNAJB9, H2AX, PDIA6, CKS1B, NOP56, EIF4A3, DCTN1, NOLC1, EIF4E, EIF4A1, EXOSC4, SRPRA, IARS1, TARS1, EIF4G1, SHC1, ATF3, SDAD1, CNOT4, PARN, VEGFA, NFYA, DKC1, SRPRB, EXOSC1, ARFGAP1

Column: 12967_2025_7606_MOESM4_ESM.xlsx-HALLMARK_UV_RESPONSE_DN-SYMBOL
Genes (144): ATP2B4, PRKCE, ARHGEF9, DMAC2L, WDR37, ABCC1, ATP2C1, NR3C1, KALRN, PMP22, ERBB2, RGS4, MTA1, ITGB3, MAP1B, HAS2, MYC, AGGF1, MAPK14, CAV1, PDGFRB, TFPI, GJA1, IGFBP5, ADORA2B, MGMT, VLDLR, MRPS31, MMP16, CDK13, SPOP, INPP4B, DLC1, PRDM2, NEK7, FYN, COL11A1, PHF3, SDC2, GRK5, TOGARAM1, ADD3, SMAD3, CELF2, ACVR2A, MET, NFKB1, IRS1, RND3, YTHDC1, COL1A1, TGFBR2, DLG1, SCN8A, SMAD7, COL3A1, NFIB, EFEMP1, SIPA1L1, COL5A2, ATRN, LTBP1, SYNE1, FHL2, PTPRM, SYNJ2, PDLIM5, MIOS, SNAI2, DAB2, VAV2, PTEN, ANXA4, PIAS3, RASA2, SRI, LPAR1, KCNMA1, PTGFR, SFMBT1, LDLR, TGFBR3, PEX14, ID1, AKT3, BHLHE40, KIT, DDAH1, AMPH, TJP1, MAGI2, CDON, RXRA, PRKAR2B, ADGRL2, APBB2, ANXA2, GCNT1, MAP2K5, PIK3CD, BDNF, RUNX1, CITED2, SLC7A1, LAMC1, PIK3R3, COL1A2, NOTCH2, CCN1, SCHIP1, MT1E, IGF1R, CDC42BPA, FZD2, NRP1, RBPMS, CDKN1B, NIPBL, TENT4A, PRKCA, ATP2B1, CAP2, PLCB4, SLC67A1, DUSP1, BCKDHB, DBP, CACNA1A, PPARG, F3, NR1D2, BMPR1A, SERPINE1, ZMIZ1, PTPN21, INSIG1, ICA1, MGLL, DYRK1A, PLPP3, SCAF8, ATXN1, FBLN5, ATRX

Column: 12967_2025_7606_MOESM4_ESM.xlsx-HALLMARK_IL2_STAT5_SIGNALING-SYMBOL
Genes (192): IL10RA, TNFRSF4, ARL4A, MAP3K8, IRF6, HOPX, FAH, TRAF1, IKZF4, MXD1, LRIG1, NDRG1, POU2F1, HYCC2, PLPP1, PTCH1, IGF1R, RNH1, PLAGL1, BCL2L1, PRAF2, MUC1, TLR7, HUWE1, EEF1AKMT1, PRKCH, PTRH2, ADAM19, DHRS3, ANXA4, SWAP70, CDCP1, CA2, CXCL10, RHOB, CCNE1, CCND3, GPX4, FGL2, TNFRSF8, CD86, MYO1C, IFNGR1, TTC39B, ALCAM, GPR83, CASP3, SLC1A5, PLIN2, IL3RA, CST7, IL1R2, S100A1, P2RX4, SELP, FURIN, SMPDL3A, KLF6, GALM, GABARAPL1, AGER, BCL2, RGS16, IL18R1, ITGA6, MAP6, WLS, ODC1, HK2, PHLDA1, NOP2, ITIH5, MYO1E, UCK2, RHOH, PTGER2, SLC39A8, PLSCR1, SOCS1, TGM2, IGF2R, PDCD2L, RRAGD, PUS1, MAPKAPK2, COL6A1, SNX14, GUCY1B1, AMACR, IRF4, BMP2, TNFRSF21, NRP1, XBP1, NT5E, TNFSF10, IL13, RABGAP1L, SPP1, AHR, NFIL3, SERPINC1, PTH1R, ITGAV, ENO3, TNFRSF1B, TNFSF11, AHCY, P4HA1, HIPK2, ECM1, EOMES, IL2RB, SYNGR2, CYFIP1, PRNP, CISH, CSF1, GBP4, FLT3LG, PNP, CCND2, GLIPR2, TNFRSF9, SH3BGRL2, CD79B, PHTF2, IL33R, COCH, NCS1, BMPR2, CDC42SE2, PENK, SOCS2, SELL, TIAM1, AHNAK, IFITM3, CD81, GPR65, SPRY4, SCN9A, BHLHE40, MYC, ETV4, CAPG, EMP1, CDKN1C, CSF2, ST3GAL4, CTSZ, CD44, IL4R, SPRED2, ENPP1, ITGAE, NFKBIZ, PLEC, SLC2A3, IL2RA, GSTO1, ETFBKMT, IL10, DCPS, LRRC8C, LIF, IKZF2, NCOA3, LCLAT1, MAFF, DENND5A, RORA, TWSG1, APLP1, CKAP4, SYT11, CDC6, SNX9, SERPINB6, SLC29A2, F2RL2, CD83, SHE, GADD45B, IRF8, CAPN3, DRC1, BATF3, CCR4, UMPS, PIM1, LTB

Column: 12967_2025_7606_MOESM7_ESM.xlsx-GSE136661_p-matrix-Gene_name; 12967_2025_7606_MOESM7_ESM.xlsx-GSE136661_r-matrix-Gene_name; 12967_2025_7606_MOESM7_ESM.xlsx-GSE173825_p-matrix-Gene_name; 12967_2025_7606_MOESM7_ESM.xlsx-GSE173825_r-matrix-Gene_name; 12967_2025_7606_MOESM7_ESM.xlsx-GSE252291_p-matrix-Gene_name; and 1 more
Genes (101): KRT16, SLC2A3, TLX2, VEGFA, TUBA4B, PPP1R3C, TMEM200A, CD6, HK2, RNF150, KRT17, CA9, NDRG1, MRGPRX3, ADPRHL1, SLAMF9, MAJIN, PNCK, GPHA2, ABCB6, RAB20, FIBCD1, GNAT1, IQSEC3, TPSAB1, ZP1, COL5A1, LOX, MPP2, FAM163B, GALR3, FOLR1, SLC2A14, SLC2A1, PTPRN, NOG, SLITRK2, CYP4F22, FGFBP2, SLC6A12, ANKRD37, ACKR3, SEMA5B, IRS2, MAP7D2, TBC1D3, NGFR, PPFIA4, ASS1, ADM, DIRAS1, KLK5, OR52B4, TPSB2, RORA, WFDC5, AVPR2, RASSF4, PPDPFL, PDE4C, SLC22A8, TMEM45A, EEF1A2, CNTFR, GPR146, TNNT3, TMEM176B, LRRC15, LCN1, PFKFB4, CELF5, CRABP2, BMP7, IGFBP3, PPP2R5B, KCTD11, HILPDA, SLC38A5, CACNA1H, SYT7, UCN2, PLA2G4D, TREM1, KRT32, DNAI1, IL2RG, BNIP3, TNFRSF19, HERC3, ANKRD55, SPINT4, ZDHHC15, PTGS1, STK32A, GRM4, GIMAP5, UPK2, GOLGA7B, ENO2, DEPP1, PBOV1

Column: 12967_2025_7606_MOESM7_ESM.xlsx-GSE183653_p-matrix-Gene_name; 12967_2025_7606_MOESM7_ESM.xlsx-GSE183653_r-matrix-Gene_name
Genes (99): TMEM176B, UCN2, PPFIA4, CELF5, BNIP3, ENO2, PBOV1, PDE4C, CRABP2, SLC38A5, WFDC5, PTPRN, GPHA2, TPSB2, CNTFR, TPSAB1, PLA2G4D, PNCK, STK32A, OR52B4, CA9, TNFRSF19, ACKR3, TBC1D3, GOLGA7B, UPK2, TMEM45A, SLITRK2, GNAT1, PPP2R5B, SYT7, GALR3, MRGPRX3, EEF1A2, CACNA1H, REDIC1, IL2RG, SLC22A8, KRT17, KRT32, FAM163B, ZDHHC15, SLAMF9, KRT16, GIMAP5, ZP1, ADPRHL1, LOX, MPP2, BMP7, HILPDA, PPP1R3C, SLC2A14, AVPR2, SLC2A1, PFKFB4, DIRAS1, ABCB6, TLX2, LRRC15, NGFR, CYP4F22, RORA, RAB20, NDRG1, SLC2A3, IQSEC3, ASS1, TREM1, TUBA4B, IGFBP3, TNNT3, ADM, RASSF4, SLC6A12, NOG, MAP7D2, FGFBP2, COL5A1, VEGFA, KCTD11, ANKRD37, TMEM200A, CD6, LCN1, RNF150, FIBCD1, GRM4, KLK5, DNAI1, FOLR1, HERC3, ANKRD55, IRS2, PTGS1, SPINT4, HK2, GPR146, SEMA5B

Column: 12967_2025_7606_MOESM8_ESM.xlsx-G3vsG1_common-Unnamed_1
Genes (64): TFRC, HJURP, SOAT2, ENPP1, SLC2A1, SAMD5, TMEM132A, NKD2, NFASC, TMEM255A, THSD4, TXNDC16, MYLK, MFAP2, NTF3, ACADL, PPFIA4, FBXO32, DNAH12, PLS1, PCBP3, RBM24, TNFRSF11B, NREP, SLC6A17, BACH2, LRP1B, RAC3, E2F7, ADAMTS16, CACNB2, ARL4C, NFE2, NTRK2, FSTL3, ACSL5, SLC4A4, GABRQ, SH3BGRL2, SLC9B2, SLC16A9, SLC35G1, EIF4EBP1, COL6A3, COL5A1, NEFL, NPY1R, CNTN4, CRMP1, SLC2A12, PDK4, PTPRH, TSPAN12, MATK, ADGRL3, TP73, HDAC9, CDCA2, COL7A1, SMOC1, ALKAL2, TRIM46, SRCIN1, ARHGEF28

Column: 12967_2025_7606_MOESM8_ESM.xlsx-G3vsG2_common-Unnamed_1
Genes (9): RAC3, NFASC, ARHGEF28, SLC2A1, NIM1K, L1CAM, MAPT, PCBP3, GABRQ

Column: 12967_2025_7606_MOESM9_ESM.xlsx-HypvsNorm_CpG_581_Δβ_0_1-Gene_name
Genes (230): PCDH9, SCAPER, GPR83, MAGI2, RAB27A, CLNK, LRRC3B, CYSLTR2, GPR12, RBFOX3, ENPP3, BTBD18, GAS2, ZNF254, CDON, KDM2A, GASK1B, TRPC4, KRTAP24-1, MSS51, ZFAND3, TRIM35, HMGB2, THBS2, RANBP9, SFRP2, TTC33, CNTNAP2, PNLIPRP3, SPAG17, AKT3, OR4F15, ABCC9, MLLT3, THEMIS, STXBP6, RASGEF1B, PAM16, MS4A4A, GHITM, GPC6, FYB1, ASAP1, SLCO2A1, RTN4IP1, HNF4G, EPYC, GPC5, OLA1, SNX4, IFT172, ASRGL1, TLN2, ZRANB3, HERPUD2, SND1, NEO1, NUMB, JMJD4, MAP2, CCDC60, UMODL1, ZNF835, MGLL, HMOX1, C1orf141, SSTR1, VPS53, ZBTB46, NFATC1, STAU2, TLK1, ARHGEF25, POU6F2, PKN2, STEAP2, TGM6, CSMD1, HOXC12, ADGRV1, FLACC1, IPCEF1, PPP5C, EML6, MAGI1, NRG4, AUTS2, NR4A2, SERPINB7, MAN2B2, CACNA1H, BBS2, ADGRB3, PLCG2, SP1, CMC1, KCNH7, PATE1, FNIP2, NCOR1, RFWD3, ANP32A, CPM, OSBPL1A, SLC7A6, RBM46, LCE3D, DKK2, SCGN, SRBD1, ZFP91, TGDS, SRP54, NCKAP1L, DAZAP2, RNF32, PRKCZ, PLD5, TP53, BBC3, RUNX1T1, MYT1L, ARPP21, TP63, MVB12B, PTPRN2, DNAJC10, WASF3, ZNF491, NALCN, CUX2, KMT5B, GSE1, TBCD, BCL7C, PTPRD, ZBTB7C, OR51E2, UBE2J1, EPHB1, LIN28B, PLPPR5, IFI16, RAD51C, STK33, GPSM1, ATP6V0A2, AEBP2, JDP2, P3H2, INO80, SELENBP1, GATAD2A, BARX2, RPH3A, RBMS1, CDC42BPA, GRID2, HACD3, NCOA5, ADAMTS17, C1orf87, CPA3, ZNF652, UTP20, MMD2, TAOK3, DAB1, PRIMA1, ENOX1, CRISPLD1, EIF3H, TUT4, RUFY3, PKM, PARD6G, ACSM3, FAM177B, SOX6, PGM1, EOGT, NFRKB, IRAG1, STARD10, CAMTA1, ZNF467, SPEF2, KANSL3, KMT2A, APBA2, PARD3B, UGT8, DEUP1, SNTG2, SORCS1, ATP11A, SLFN13, SCG5, CYP26C1, TFRC, ELOA2, ABCA9, AKAP6, FYN, ETFA, POM121, RABGGTB, GAD2, CPS1, PCCA, PLEKHO2, ATAD1, ADARB2, GRB10, DLGAP2, PGAM1, CFAP251, LAMB4, RNF43, BMPR1B, NALF1, ZNF804B, KRTAP10-11, NRG3, SLC1A3, GHR, KCNJ11, GUSB, TCEA2, ATOSA

Column: 12967_2025_7606_MOESM11_ESM.xlsx-Sheet1-overlapping_genes
Genes (130): ZNF608, RLF, NRG1, C1orf162, SLC41A1, BTNL8, IFI16, HTRA1, TET1, SDCCAG8, MAN2A1, ASAP2, CDON, B9D1, CACNA1H, HACD3, LIN54, HLA-DRA, CDC42BPA, ATOSA, RIPOR2, PLPPR5, ATP6V0A2, PAM, DUSP11, SEPTIN2, SMARCA2, IRAG2, TMEM68, KCNH5, OTUD6B, HLA-DQB2, MAP2, RBFOX3, NCAM1, MAGI1, KIAA1217, PPM1E, ATP8A2, SHISA2, DENND6A, NKAIN2, PLK5, RTN4, GAS2, LSS, CSMD1, RANBP9, SPIDR, ENPP3, OLA1, EYS, FTO, NRG4, CFAP96, LZTS1, ITGA11, GABRG3, KCNS3, ZNF254, ULK4, MACF1, BARX2, INO80, RNPS1, ETFA, RAD51B, PKIB, VPS53, FLT1, DSCAM, SCG5, STK32B, GPC6, GAP43, PTPRN2, BMPR1B, PPP5C, ZNF534, NDRG1, LARP1, PRKCH, NCKAP1L, ZBTB7C, SLC35D4, HSD17B6, TLK1, SCAPER, TRIM42, DMBX1, SPESP1, IL2RB, SULF2, KCNH7, IRAG1, TAOK2, ATP11A, LAMB4, ATP8B4, MMP24OS, EXOC4, ITCH, ENOX1, SPON1, MGST1, AJAP1, LARP7, GSE1, NLGN1, LAMA3, FARP1, EIF2B3, ZNF652, GPR12, TRMT11, TLN2, ITK, FYB1, NRG3, THRAP3, EBF1, RUNX1T1, FBXO16, CUX2, DOCK4, HERPUD2, CDH9, TTC6, MTUS1, TFRC
